Source: Rummagene, which extracts columns of genes from supplementary tables. Genes are given as human symbols even where the study used another organism, and not in the table's order.

Genes (461): RPS16, ABCB10, NUCLEOLIN, KRT8, RPS5, HK1, CHTOP, CMSS1, URB2, RPLP2, S100A9, RPL32, ATP1A1, HNRNPA2B1, RPS27A, PGAM5, SFPQ, FLG2, HNRNPA0, RPL29, RPL19, COX6C, DDX17, SRP14, THRAP3, KRT5, NDUFA13, PTBP1, AGPAT5, DHX9, APOOL, SLC25A1, TOMM22, RPF2, TRA2B, SAP18, RPN1, ORC3, MAGOH, EIF4G3, KRT17, H2AC1, SLC25A13, ACSL3, SBSN, NOP58, RPL3, HADHA, RPL36AL, C4A, CCDC86, RPS18, RPS20, FRAS1, GCN1, DHX15, SAFB, EIF4A2, HMBOX1, NHP2, DDX24, SMARCC1, SERPINB3, HNRNPH3, PABPC1, DDX18, FLNB, DPM1, YME1L1, ATP5F1A, RBM17, UBTF, KRT10, ALB, UQCRC2, CASP14, HSPA8, SEC61A1, H1-2, HNRNPM, HDAC1, CSTB, PNN, MGST1, EMG1, RPL18, PLEC, RPL23A, VARS1, AFG3L2, MYL12A, SRSF10, RPS19, TMED10, CPSF7, RPL10A, RPL8, KRT77, SNRPD3, JUP, DEK, DDRGK1, RPS14, PCBP3, IQGAP1, KRT9, DDX21, SMC4, HNRNPAB, VDAC1, ACTR3C, PRPF40A, ALDH18A1, TEX10, ABCF1, FLNA, TOMM40, NUSAP1, BAZ1B, RPL6, HNRNPA1, RPL12, AHNAK, SRRM2, TUFM, NOLC1, XRN2, RUVBL2, SMARCA5, DHRS7B, SYNCRIP, MYO1C, TIMM23, VDAC2, UFL1, EIF4A3, SRSF7, NONO, H2BC12, CTNND1, RPL27, ATAD3A, H1-4, MDN1, KRT7, RBM39, ATP5F1B, PDCD11, TOP2B, DDX52, PURA, DHX30, ACTG1, AHCTF1, ELAVL1, EIF3J, RPS13, RBM25, AUP1, HNRNPF, TRIP12, RPL11, CAV1, RPS24, RPL7, RMDN3, H1-5, DDX23, SLTM, KRT6B, CARD19, HNRNPC, SAMM50, SSR4, HCK, RPL30, CTSL, VDAC3, AIFM1, MKI67, STT3B, HADHB, TUBB4B, RBMX, GRHL2, RPL26, GTPBP4, RPLP1, RBM8A, RPL24, BCLAF1, ILF2, RPL28, MCU, HNRNPU, SLC25A24, RPL22, ACIN1, STAU1, CST3, PHB1, RIF1, MSH2, CAVIN3, H2BC11, EPHA2, SRSF6, LBR, EIF2AK2, EMD, SPTAN1, OCIAD2, DYNC1H1, PKM, DDOST, CHERP, SLC25A6, RALY, RAD50, PTGES, ABCD3, TECR, RPL37A, CENPV, CHCHD3, DSC1, H1-1, CAVIN1, IGLL5, IMMT, FLG, NOP2, SNRPA1, PARP1, SLC25A5, RPS15, HNRNPH1, XRCC6, ERLIN1, POLDIP3, ZNF326, YTHDC1, XRCC5, KRT6A, H3C1, ARG1, ITPR3, SRSF1, GAPDH, HRNR, RPL14, PPP1CC, RPS25, RPS6, UQCRQ, NDUFS7, U2AF1, F2, FXR1, SRSF3, SNRNP200, MT-CO2, HMGA1, HSPA1B, DYNLL1, LARP1, RUVBL1, ILF3, MYH9, H3C15, RCC1, FBL, HSD17B12, PDS5A, HNRNPH2, ERH, PRDX1, DCD, RPL27A, HNRNPA3, CWC22, EBNA1BP2, CCDC47, RPS2, RPS15A, TTN, ACTC1, MTX2, RRP1B, HEATR1, MYO1B, URB1, RPL5, ACTB, TUBA1B, ANXA2, KPNB1, TIMM21, SHKBP1, RPL4, KRT19, PUM3, CTCF, CAPZB, RPL15, RPL10, SLC25A22, CEBPZ, SPCS2, PRPF19, NAT10, DNAJC11, RPS3A, S100A7, EFTUD2, GRN, PRPF6, FUS, CCT4, ATP2A2, DKC1, RPL9, RPS8, MATR3, RPL38, HNRNPK, REXO4, TUBA1C, GPRC5A, NCOA5, HSPA5, HNRNPL, LMNB1, SPTBN1, PSIP1, EEF1A1, CDC5L, RPS9, RPL34, SRSF11, SHMT1, RBM14, KHDRBS1, KPNA2, RPLP0, TMCO1, SSRP1, PRKDC, TMEM33, PPIG, LRPPRC, NPM1, RPS17, TUBB, H4C1, PUF60, SLC25A3, SUPT16H, KRT14, SSR1, RFC2, RPL36, KPRP, ALYREF, RPS12, TOP2A, HAX1, EEF1G, NOP9, MYL6, CDK13, UBA52, EMC1, STT3A, U2SURP, NUMA1, MTCH2, PRSS1, KRT3, RPL23, H3-3A, RPL37, BRIX1, KRT1, RRP1, RPL31, MYBBP1A, SNRPA, H1-10, MYO1F, RBBP7, RPS10-NUDT3, HNRNPD, NOP56, CTNNBL1, SLC25A4, HSP90AB1, KRT2, RPL17-C18orf32, NDUFS8, RPS7, RSL1D1, SON, NDUFA9, HSPD1, CHD1, KCTD3, NDUFA10, RPN2, KRT18, DDX5, TAF15, SLC25A11, CTNNB1, HNRNPDL, CMAS, HP1BP3, UQCRC1, SF3B1, SAFB2, RBM12B, H2AC11, CYC1, RPL35, YLPM1, GAR1, TOP1, RPL36A, NOC2L, MYH10, DDX39A, RPS11, RPL18A, RRBP1, MSH6, CPT1A, RPL13A, PRPF8, RPL21, RPS3, RPS4X, LMNA, KRT16, RPL35A, NIFK, TRMT10C, RRP12, SNU13, SEC11A, SF3B2, PCBP1, S100A8, DDX3X, HNRNPR, KRT81, RAN, H2AZ1, RPL7A, DSP, DUX3, RPL13
Column: 41588_2025_2197_MOESM3_ESM.xlsx-Supplementary_Table_4-Unnamed_8; 41588_2025_2197_MOESM21_ESM.xlsx-Extended_Data_Fig_7a-CTSL_vs_IgG_SUM149_shKDM4C_17_plus_Dox

Genes (471): CCNE2, KLHL30, C4BPB, PDE2A, VAV1, TUFT1, RPRML, KHDC1L, SSTR1, ARL15, CST6, ISG20, RPL10, ZNF630, NRIP3, ATF3, FSCN2, IMPACT, TPT1, RGS2, APOL1, DISP1, TTC39B, GALNT12, TMPRSS4, BORCS8, CLYBL, ANO1, ZNF225, KRT9, RPL13, NBEA, RAB40C, SACK1E, EVI2B, RFPL4B, TPPP, ISLR, MEN1, SORCS2, HES6, SERPINE1, SCARF1, ZNF726, RND1, PPM1L, SERPINA5, SERPINB2, PJVK, EIF5A2, MBD5, IMMP2L, RTL9, ANKRD2, RACK1, PLCH2, TBX19, CHLSN, HESX1, RHOU, H3C4, FGFR3, ADGRG2, DIAPH2, FBXL17, DLL4, MYBL2, SOX15, C1QTNF2, OLR1, CARD9, GINS4, NEIL3, ESPNL, ADAMTS3, NPNT, ELAC1, GPC6, TRIML2, AOC3, PDLIM4, PEAR1, VWA5A, PPP1R9A, CCDC190, RTEL1, SPTSSB, RASD1, RPTOR, LCN6, CPA4, CTSV, KIAA1549L, RPL7A, STX11, APOL3, PARD3B, PTPRO, CCN2, KCNMB4, TBC1D19, ZNF556, APOC1, ZFHX4, RGS16, SHISA2, SEMA6A, IL23A, ENTPD8, EIF4B, PACS2, AGAP5, MYLK4, ACBD7, RBM24, CFAP43, GPR17, NEDD9, PTPRG, RORB, NPTX1, EEF1D, TMEM156, CCDC146, CIART, CASTOR1, UPK2, FGG, DOK7, TCF25, ARL14EPL, RPS13, ASF1B, FOSL1, SHF, TLCD3B, CCDC74A, SNTB1, HERC5, RAET1L, MPIG6B, EPSTI1, RDM1, ASTL, ADM2, OASL, PADI3, NRGN, PHLDA2, CD22, ZNF608, NTN1, C5orf46, S100A9, LHCGR, BCAS3, ABCC2, RPL3, HAGHL, PLAU, KCNG3, CCT6B, LRRN4, GPX3, CRYGC, CYP11A1, MACROD2, LETM2, MESP2, MAML3, LRP1, YPEL4, TMEM158, BMP2, AQP1, PADI1, KCNJ12, SIRPB2, IGSF23, NKX3-1, EEF2, MST1, SUPT3H, DMBX1, SCN9A, TTYH1, EEF1A1, SLAMF9, CAMKV, PABPC1, INHBA, ARL14, TFPI2, COXFA4L3, C11orf96, SH2D6, TMEM171, GPR3, SPHK1, KPNA7, ERMARD, ACTBL2, RPL36A, DYNLT2, SPMIP4, ADARB2, IL6, RAB3B, PDGFRB, CYP24A1, SATB1, PRRX2, UCN2, COL15A1, LONRF3, GCGR, DEPP1, SLC7A11, TAS1R1, RPS6, PSORS1C1, NPIPB6, CDKN1A, GPRC5A, LPP, PCDH10, RTN4RL1, H4C15, CENPU, PABPC3, SCMH1, APOL4, PRR5L, CDH13, PDE7B, RPL10A, CTHRC1, C7orf57, CTSK, AMHR2, ZBED6, TIGD5, ZNF157, NAIP, VASN, DNAH5, UBAP1L, C9orf85, PDE6G, FRY, MARCO, C5, NUAK2, TSHZ2, HBB, MOGAT2, MTHFR, PPARGC1B, LSMEM1, TCF7, CIAO3, SLFN5, ZNF25, RFLNB, NPW, GNB1L, PIMREG, SLC19A1, ANK1, SCFD2, ANGPT1, PLPPR3, NALCN, EDN2, PF4, LMF1, MYO7B, SEMA3D, ARFRP1, CKB, FREM2, RASGRP1, MUC7, GABRP, OTOP1, DUSP5, CAPN15, MFAP2, FAM222A, MACROD1, MB, NTSR1, CCNP, WFDC3, DDX60, AKAP12, TM6SF1, SLC6A12, PC, RPL4, MAML2, FHAD1, SKOR1, ALX4, IFIT1, FGF22, PPCDC, LEPR, MUC20, GBP2, RAET1E, MAMDC4, PDX1, GPER1, RGS11, DCT, GRIP1, PSD, GRIK2, TIPIN, FGF13, MTTP, BRD9, TSC22D3, DOCK1, LRRC63, ACP5, ZNF703, KLK6, RPL7, CAMP, CRISPLD2, MYH15, PARM1, APOBEC3B, EIF3E, ZBTB22, MPP2, RPLP0, C19orf33, DAW1, TRPS1, MISP, PSMB9, PSAPL1, PTPRR, ZBED2, GARIN1B, CD180, SHANK2, RPL18A, FAM25A, KIAA1755, PRKN, CD68, MSX1, HAP1, PRKD1, PSORS1C2, SPINK6, SPOCK2, SERPINB4, ALK, KCNH8, LY6G5C, SDSL, CDH23, FBXO36, NOP53, MDH1B, LMO1, RIMS2, FGD3, ISG15, CLDN10, FOXQ1, FST, KRT80, ADAMTS6, TK1, RBM44, RGCC, ZFP57, RNF150, TMEM178A, VTCN1, DVL1, COL4A5, ACOT4, DHFR, RPS3, N4BP3, XPNPEP3, ATP6V1B1, FCMR, CD274, PI3, SERPINB9, CGB5, MAP2K5, ESR2, KDM4C, PLCD1, PRR4, MICB, ZNF254, RYR2, EFCAB5, SH3D19, NANOS1, ST18, CLDN1, C10orf67, AKR1C3, UNC5C, H1-2, HTR1D, GAL, PLCB1, UVSSA, ZNF850, PRICKLE4, TMTC2, RNF223, CCDC27, GPR37L1, PPP1R1B, OAS3, CCNB1IP1, MB21D2, SLC26A1, EMX1, BTBD19, ADGRF4, ST8SIA1, DYNLT4, ATOH7, IL33R, STPG3, CLCN5, PDIA2, CENPH, FAM111B, ECM1, CNIH2, CACNB4, FUT7, CHRM3, EEF1G, SPINK4, TBC1D3F, RPL23, RPL13A, C9orf152, AKR1C2, PIGQ, IL7R, MDGA1, NFAM1, IQGAP2, SUN3, MT2A, CCDC57, CCDC78, KCNIP3, WNT9A, GPLD1, RHCE, GCNT3, TNFSF14, KRTAP2-3
Column: 41588_2025_2197_MOESM3_ESM.xlsx-Supplementary_Table_6-Unnamed_4

Genes (110): PIK3C2G, PLCH2, DUOXA1, GPR87, INPP5D, PPP1R1C, PDPN, CP, ZFP42, SOX10, HSPG2, ZPLD1, CSTA, TMPRSS11E, UCN2, ARAP3, APOC1, MYLK, P2RX5, CYGB, CD22, CGB7, HNF4A, WNT10A, SERPINF2, TNNC1, CALB1, FYB1, AQP5, DACT2, ALPP, KRT14, PPP1R1B, IL20RB, GJB2, NALCN, MMP28, CCN5, CAVIN2, DSG3, EPGN, ARL14, NDRG4, ACTG2, ALDH3A1, MAL, ALPG, SPP1, DUOX1, ABCC2, CDH16, CES3, DUOX2, TOGARAM2, RGCC, KRT13, FLRT3, ICAM2, S100A1, PCDHB11, RCSD1, GALNT5, TNFSF18, PDGFRB, CPED1, TLR4, CNTNAP3B, UPK1B, FGFR3, RASSF6, CLCA4, SCG5, SP5, ABCA13, ETV7, TNFSF14, IL12RB2, GFI1, GAD1, MYO7B, AKR1C3, SLC23A3, F3, COL17A1, KRT6A, SOD3, KRT86, COL4A4, IL18, KCNJ15, TDRD12, SLC37A2, LAMA3, ART3, CREG2, FERMT1, KRT16, SERPINB5, SULT1B1, GPX2, LCP1, AP1S3, WNT7A, DDX60L, NXPH3, ZBED2, ARL4D, KRT6B, FABP4, TNFRSF25
Column: 41588_2025_2197_MOESM3_ESM.xlsx-Supplementary_Table_7-Unnamed_1

Genes (24): NFIL3, MAFF, TBX21, XBP1, KLF9, SMAD2, MAFK, CTCF, SPIB, IKZF1, ARNT2, BACH1, TCF4, ATF1, ZEB1, FOXD2, MEF2D, BATF3, TBX3, NFIC, RUNX2, GATA3, RUNX3, TBX1
Column: 41588_2025_2197_MOESM6_ESM.xlsx-Fig_1g-Unnamed_0

Genes (343): ERH, ATP5F1A, EIF4A3, MYBBP1A, OCIAD2, VARS1, TRA2B, H1-5, DDX3X, PRDX2, RPL35A, MGST1, ATP13A1, CHCHD3, S100A7, RPS5, ACIN1, SLC25A24, KRT17, RPS7, TIMMDC1, SLC25A13, RPL4, KRT1, S100A9, MYL6, EEF1A1, EEF1B2, RPL35, MTX2, RPL36, RPS14, MSH6, TOP2A, SLC25A3, RCC1, CTNND1, ACTC1, KRT78, KRT6B, HNRNPH1, CHTOP, ABCD3, NOP56, HEATR1, CTSD, TMEM33, NOC2L, ATP2A2, TOP2B, ILF2, RPL30, RPLP2, SPCS3, NAT10, RNPS1, DDOST, RPS9, KRT10, RSL1D1, KRT14, RPN2, RPLP1, RPS3A, EPHA2, RPL7, CAV1, PTGES, HSD17B12, ATAD3A, HSP90AB1, XRCC6, RPL31, SRSF1, CMAS, SUPT16H, TOMM22, DEK, NDUFA13, FUS, RPL26, RPS12, HNRNPA0, TMEM126A, RPL9, NDUFA9, KRT16, EFTUD2, DHX9, RPS3, TMCO1, SRRM2, NUMA1, SYNCRIP, RPL13A, EIF2AK2, RMDN3, MTCH2, RPS25, PDCD11, SEC11A, AHNAK, JUP, SPCS2, UBA52, SAP18, RPL23A, HNRNPA3, MSH2, RPL7A, LRPPRC, ANXA1, RUVBL1, RBM25, DHCR7, RPS19, CASP14, UFL1, RPL12, HNRNPU, NCOA5, RPS10, CSTA, H2BC12, LBR, DSC1, KRT6A, SCD, ACTG1, H3C1, KRT5, RPL11, GRN, KPNA2, KCTD3, NCBP1, SBSN, YME1L1, PRP4K, RPS16, REXO4, UQCRC2, ATP5F1B, PPP1CC, DDX18, MYH10, THRAP3, CYC1, SRSF10, ZC3H18, CMSS1, LYZ, SLC25A5, SERPINB3, SLC25A6, STT3A, HMBOX1, RPL19, RPS27A, ACTB, MYL12A, HNRNPF, MT-CO2, RRBP1, SMARCA5, DNAJC11, SLC25A4, SF3B2, RPL34, VDAC1, HNRNPH2, VDAC3, H3-3A, LMNB1, RRP12, RALY, RPS15A, GRHL2, DSP, S100A8, HSPB1, SEC61A1, NDUFA10, PRKDC, PIP, PURA, RPS26, TUBB, HRNR, PNN, RPL27, HNRNPR, KRT2, STT3B, C19orf53, H4C1, HSP90AA1, ANXA2, RPL36A, RPLP0, H1-2, KRT77, SF3B3, FLNA, PPIG, RPL10, HSPA8, PRPF38B, SLC25A1, NOP2, SSR4, GAPDH, RIF1, SAFB, RPS6, HP1BP3, RPL32, RPL14, CAPZB, TECR, TMED10, SLC25A11, HNRNPK, DDX23, XRCC5, SSRP1, SRSF3, FBL, H2AX, PRPF19, PABPC1, DDX21, SHMT1, KRT8, RBM14, DCD, KRT7, KRT9, SNRNP200, MYO1B, MATR3, RPL8, IGLL5, RPL18A, RPS15, UQCRC1, SAMM50, PRPF40A, RPL29, PGAM5, RPL23, TAF15, RPL28, H1-10, RPL10A, RBMX, RPL21, LAMB3, SF3B1, RBM39, TUBA1C, ALB, AUP1, H2AZ1, ITPR3, RPS24, RPL3, U2SURP, KRT18, RPS20, RPL37A, FLG, VDAC2, DKC1, KPNB1, RPN1, PRPF6, RPL24, NDUFB5, AZGP1, RPL6, RPL15, PDS5A, NOLC1, LMNA, KRT19, DDX17, RPL18, CST3, RUVBL2, SRSF11, RPS2, LGALS7, HSPA5, HNRNPM, RPS23, FAU, SON, RBM17, HNRNPH3, KPRP, SERBP1, CTSL, KRT13, RPL17, RPS11, NPM1, IGF2BP2, DDX5, RPL38, RPS13, EEF1G, RPS18, ACSL3, BCLAF1, DYNLL1, DDX39A, RPS4X, ILF3, ARGLU1, YTHDC1, HNRNPA2B1, IMMT, RPL13, PRPF8, TOP1, RPL27A, FLG2, CSTB, NOP58, MYH9, SHKBP1, RPL22, C4A, MYO1C, RPS8, KHDRBS1, NONO, TUBA1B, RPL5, HNRNPC, NUCLEOLIN, CEBPZ
Column: 41588_2025_2197_MOESM8_ESM.xlsx-Fig_4a-Protein

Genes (12): GRHL1, ETV6, ERG, KLF6, GRHL2, MAZ, ETV4, FLI1, E2F7, KLF15, ETV2, ETV5
Column: 41588_2025_2197_MOESM8_ESM.xlsx-Fig_4b-Unnamed_0

Genes (19): KDM2A, KDM5D, KDM3B, KDM3A, KDM2B, PHF2, KDM4C, PHF8, KDM4D, KDM1B, KDM6B, JMJD1C, KDM4B, KDM1A, KDM5C, KDM5B, KDM6A, KDM4A, KDM5A
Column: 41588_2025_2197_MOESM16_ESM.xlsx-Extended_Data_Fig_1a-Percentage_of_alteration

Genes (862): OLIG2, SLC47A2, BARX2, MGAT5B, TRANK1, MC3R, KRT14, SIRPB2, NUAK1, KPNA7, CDKL5, CERKL, ENTPD3, FMO2, MBTPS2, KIF6, LRRCC1, MTX3, HLA-F, LY6G6C, MUCL1, GLP2R, CDK14, KRT40, PCDHB13, LHFPL6, CD22, IFIH1, TNFSF15, SCNN1B, PCDHGB1, HERC6, HRCT1, PRDM9, TFPI2, DDX6, CPT1A, LARGE2, PARP10, A2ML1, PDCD1LG2, INHA, CRISPLD2, ZC3H6, PGBD5, NEU3, PCK2, VSNL1, SLC6A16, GRIK2, RTL8B, IFNL2, PNCK, FZD10, IFI27, ZNF521, NFATC2, KNDC1, GALNT12, IGSF1, MCAM, ADGRE1, MX2, PSORS1C1, C11orf86, TUBE1, SORBS2, RIGI, NR2F1, ARMC12, HCN4, CASP14, USP18, BMP2, C2CD4A, FGG, DKK1, MAPK10, GYPC, NKX1-2, ARHGEF6, COCH, ATOH8, SPOCD1, PLCB1, ETV1, VNN1, SELENOP, KIAA0319, NGFR, GUCY1A2, TUBB2A, CACNG8, UPB1, KHDRBS3, UNC5CL, CLMP, OAS2, TMEM150C, IL7, ADD2, FPR1, CPA4, NPPA, COXFA4L3, HS6ST2, SAMHD1, OPLAH, PKD1L1, TERT, DCLK1, IGFBP4, IGF2BP1, MGAM, SYTL5, EDA, TCIM, MYO15B, HPGD, IKZF1, OSBP2, IL1B, CHRNA10, CIMIP2C, RORB, KDR, ZNF85, HDAC9, GJB2, FCGBP, BCL11B, APOL4, SLAIN1, PER3, SRXN1, CMPK2, ENPP1, NWD2, ISG15, TOX2, RHBDD1, CYP4B1, SHANK3, LYZL2, MICB, ATP1A2, RASGRP3, PLEKHB1, CYRIA, SOWAHB, CCR3, SLC7A2, ELMO1, PLLP, FUT2, FBXO15, CEACAM5, LRIG1, TSPAN2, ALDH3B2, PARP14, MUC16, RNLS, KCNG1, SORL1, UBE2L6, NELL2, GCNT3, VILL, PADI1, IRF7, PLA2G4F, MINAR1, TMT1B, TEX19, TMT1A, ILDR2, ADM, C5orf46, EGFL6, RIPOR3, CNTN1, SULT2B1, MXI1, KRT39, ENHO, POU2F3, IFI44L, DNAH7, TUBA1A, ROBO4, ATG9B, ST6GALNAC2, TNFSF13B, SERINC5, ADAMTSL4, ZBED6, TCP11L2, MAOA, MDGA1, GASK1A, ALPP, ZDHHC11B, CCL26, NRTN, FGF19, UNC5B, RNASE1, CD302, ALDH1A1, TLE4, S100A8, HMX1, TMEM200A, PIGR, TLR5, LGALS3BP, CHDH, SOCS1, PRTG, HRNR, STAT1, TCHHL1, ESPN, IP6K3, CHRNA7, DDX60L, CEACAM7, ZFP57, TSC22D3, HELZ2, MGP, IFIT5, SCN2A, JAM3, TRIM69, FRMD5, AKR1D1, EDAR, SERPINB7, MACF1, IL7R, GSTA1, H6PD, EML1, NFATC4, SLC37A2, CLCN1, ADAM21, UCHL1, PPP1R1B, PPARG, SPAG17, DENND2A, IFNL1, PYHIN1, FN3K, SLCO3A1, PATL2, LRRN1, CXorf58, GJB6, PRKCQ, FAM167A, APOL1, BBOX1, CCL5, SLC43A1, MYCL, DHRS2, SNX19, SPRR2A, AKT3, DPF1, DNER, NECTIN3, OLFM4, OLFM1, C1QTNF3, CYP4A22, MRC2, FBXW10, FOXD4, IFI35, EGLN3, DOCK2, ZNF22, CAVIN1, SP100, TCAF2, NCALD, MAT1A, PLAUR, KLK9, EFHD1, FAM171B, RELN, KCNK6, CCN5, IFIT1, MAGEA1, IRX4, SDCBP2, KCNMB4, ALDH1L2, MANEAL, CCND2, SERPINE1, TLR4, ZNF648, CSTA, PDE4B, RNF169, ARNT2, CLTRN, TREML4, ZNF264, PSG9, IFNLR1, CALB2, RINL, CHI3L1, CARF, CD34, PTPRZ1, SIX1, AMPH, TCHH, PLAG1, IL33R, TAGLN, CATSPER1, SLC16A4, TNFSF9, DCC, YPEL2, EXOC3L4, AOX1, PHYHIPL, NRXN1, KMO, STEAP1, DTX3, FUCA1, RSAD2, SOX2, GPRC5A, CAMK2N2, ENTREP2, GABRG1, HERPUD1, IFIT2, TMEM92, ITGA4, CIMAP1B, DMRTC2, STC2, LAMA1, PLAAT2, NPL, OAS1, BPIFB1, CELF5, INSL4, KIF21B, CAB39L, PCDHB15, SH3GL2, PPM1E, CPD, TFR2, ADAM23, HMOX1, ABCG1, TOX3, OAS3, GALNT14, P2RY1, N4BP2, EBF1, CSF2, FCRL2, CD14, ARHGAP28, TUBA4A, UNC80, SLC5A1, MUC5B, CDH23, LY9, ANKRD18B, CATSPERZ, GBP5, TRPV5, SLC15A3, EPHB1, ACTN2, SLFN11, DOK3, DNAJA4, ITGB3, PPFIBP2, SERPINB13, RAG2, RYR2, TEK, CLIC5, GEM, COL6A2, CYP2B6, SLC6A14, SIX2, ZNF354C, CYP27A1, CDH2, WASF3, RUFY4, ZBTB7C, GRB10, ZNF253, KCNB2, KIF26A, KLHL11, IGFL1, S1PR1, CREB3L1, KRT9, PRDM16, MUC19, L1CAM, C12orf75, COX6B2, OPHN1, POU3F3, TUBB3, DLGAP1, CTRL, PTPRR, RAPH1, CA13, SLC7A11, TENM3, GSTA2, MICAL2, PLIN5, SPRR1A, TRIB3, PDX1, MMP28, SORCS2, PLAT, ELAPOR1, COBLL1, AASS, DUSP1, ERN1, CCR1, CCN2, S100A7, VPREB3, CATSPERB, FGB, TRIM22, NPY4R, FBXO39, MS4A4A, MANSC1, GPR27, DMBT1, APOBEC3C, XAF1, SPATA12, PDZK1IP1, ZNF682, MFSD2B, MYLK2, LGALS9, ESPNL, F2RL3, IGFBP5, SPRR3, INHBA, ARSI, ZNF750, NEURL1, IL6, DDX60, CEP290, SLC28A3, UBA7, MFSD2A, KCNQ3, CYBRD1, HRK, CPQ, NDRG1, FRY, EPB41L3, PLA2G4A, FSIP1, ONECUT2, GBP4, NPNT, ACVR2B, SPINK8, SACK1E, HSD17B2, PTGS2, HOPX, SYBU, ZBP1, IL32, IL22RA1, PLA2R1, CREB5, S100A5, CDSN, TMC4, MYH15, CRMP1, LHX5, ABCG2, PIEZO2, PSAT1, TLR3, CDA, ALOXE3, MYL6, ZNF606, MMP1, ELAVL2, ZNF516, CTH, ST6GALNAC1, LYPLA1, SERPINB2, IL1RN, IL2RB, SLAMF7, ACOX2, RETREG1, SEMA5B, SMTNL1, BPIFA2, SAMD9, IL36RN, ANKS1B, SEMA5A, ENPP2, CYP2F1, DMGDH, FGA, CHST10, PPM1M, LMCD1, SULT1B1, ANKRD2, LRRC32, DEPTOR, PROX1, MAGED1, LYPD5, NOG, APCDD1, ANKRD31, NCMAP, NKX6-1, ASPNAT, COL15A1, GBP1, ULBP1, GNA15, AXIN2, NRGN, AADACL3, IL1RAPL1, CSAG1, NAT2, TENM1, CFAP97, TMEM45B, HYAL4, SUSD3, FAM131B, ABCA1, SLC8A2, DNAJC22, ISYNA1, FBLIM1, PLIN1, EDN1, RASD1, CCDC160, HRG, TSPOAP1, SPTA1, GYG2, LBH, SLC2A5, KRT6B, CXCL8, ZNF469, FBN2, GRIN1, IL24, PALM, IRAG1, AXL, EVI2B, CNTNAP2, LYPD1, SMOC2, HAS3, BTG2, GAS1, DCAF8L1, TRPV4, ACTB, EVA1A, ABCA13, F2R, FLRT1, AFF2, LAMP3, TBL1X, SOCS7, GPRC5C, RASGEF1C, ARL14, FGF21, PDE1C, DSC3, AP3B2, FMN2, FOXI1, ADAM2, KRTAP2-3, PLCXD3, EDIL3, PTN, GCNT1, TSHZ2, APBB1, DLL1, IL13RA2, CAVIN2, MAPK8IP2, HERC5, SLC6A9, TLDC2, LRIG3, IFI6, CENATAC, NAV3, ADGRA2, CD83, CDH16, CXCL11, KRT13, ACTG2, PADI2, EFS, PXDN, MKX, NFE2, ISG20, JMY, PKIA, CDC42EP5, PLAC1, FOLH1, A4GALT, OASL, MAPK4, CCM2L, S100A7A, MOCOS, SGK1, KCNH2, ZNF770, SCN8A, RIMS2, ZNF518B, TNFSF11, SEMA3A, FZD8, CILP2, LY6K, ZSCAN4, CAV1, SAMD9L, RAB36, TSPAN8, CAPN12, CXCL3, P2RX2, ASNS, IGSF23, CSF3R, CD37, NR4A3, IFNL3, MEIOC, NLRC5, LDB3, TENT5C, IVL, SCN3B, GDPD1, GRM1, ITGA6, IL1R2, CEBPG, BMP6, MMP16, C9orf43, SALL2, MARF1, NOS3, ADRB1, TMEM52B, TMEM45A, FBXO4, CD180, TRO, CEACAM6, NR1D2, TMEM145, EVC, CGNL1, NHLH1, FSTL3, SGPP2, MUC15, GJA5, CAMP, ENO2, TMEM100, CNRIP1, FCRL6, SBSPON, LRRN4, BLTP3A, ZSWIM5, ERO1B, HS6ST3, ZDHHC20, WNT5A, SMPX, CPA2, ACTBL2, PCDHGA6, IFI44, CAPN13, ECHDC1, NEXN, PRKD1, ZC3HAV1L, IL18R1, SLC7A1, ZMAT1, SH2D5, DNM3, CDH8, RARB, PRIMA1, CYP4V2, S100A10, VWF, BATF2, TLR2, C1QL1, SLC35F3, FLT4, MAG, SORBS1, SELE, RYR1, CDH5, PEAR1, H1-0, S1PR5, BPIFA1, CD36, KRT6A, HDX, COL4A1, LY75, FAM111B, BCL2L14, GPRIN1, CYSLTR1, TCF12, PRG2, MAGEC1, ABCD1, SYNPO2, PTPN13, KLHDC7B, SP110, CCN1, HSH2D, MUC4, ZNF429, DHX58, VTN, TMEM108, UPK2, SULT1E1, HLA-B, SACK1A, CLDN10, S100A9, IFIT3, CYP4X1, PCDHB11, NLRP3, RUNX1T1, TMEM158, MCF2L, ADM2, SLC16A7, CXCL2, SLC1A4, TP53INP1, BPIFB2, CXCL10, CHD5, PCDHB14, GMPR, CRYAB, ZNF804A, CMTM3, ST8SIA1, SSX3, ADAMTS10, LPAR6, SPRR1B, IL33, SLC2A10, PXK, TLL1, TRIML2, CLGN, ZDHHC2, HPSE2, RTP4, FCN2, SLC16A6, TWIST1, MYO7B, SLC28A1, CRACR2B, SHFL, IQGAP2, ZNF525, HECW1, KRT34, ETV7, AKAP12, CKB, FBP1
Column: 41588_2025_2197_MOESM18_ESM.xlsx-Extended_Data_Fig_3p-Unnamed_0

Genes (1051): CCN1, IGFBP3, ZNF572, ROR1, CYP19A1, TSPAN18, ICAM5, MRGPRX3, GSTA2, CBY2, RAD9B, TMPRSS11E, DCT, HSPB6, PAPPA2, REEP1, TSPOAP1, IL13RA2, LGALS3BP, TFR2, IL37, ITIH4, GPM6A, KLHL14, SNX32, TEDDM1, LRP2, EEPD1, RUNX3, MATN4, S100A9, TLR9, EGR1, SLC1A4, KLF15, DTX3, MIOX, CYP11A1, AOAH, ACAN, FILIP1, CILP2, GOLGA8R, IGFBP7, FCGRT, PCDHA1, PTGER3, SLC7A10, VANGL2, RBM24, KCNJ12, SLC52A3, PHACTR3, PDIA2, NAP1L3, PLA2R1, C14orf180, PIWIL2, PRG2, SLC4A9, SIGLEC1, CABP1, PLIN5, PRELP, CPAMD8, HLA-DQB1, NEURL1, CNGA1, CYP2J2, SGSM1, VIPR1, MAP1B, SERPING1, NRXN1, PTPRZ1, CBS, ELANE, FUT2, NRGN, ATP6V0D2, CACNA1F, CPNE7, TBX10, LRRC36, PLEKHS1, HNF4G, TENM2, GASK1B, RP1L1, KLK6, NLGN3, ZNF418, THRSP, CUBN, GDF15, LY75, GDF5, GSTM2, PCK1, UGT1A6, TRIML2, MCF2L, ADAM33, EYA1, CD36, CA8, LTB, TSPAN8, GUCY2D, SESN3, CD164L2, GPC5, FAM13C, ENTPD3, PEBP4, PALMD, MOV10L1, NACAD, ZNF347, SHISA3, SLC9B1, B3GNT7, PHACTR1, LST1, SPATA18, KHDRBS3, FCRLA, LMOD1, RINL, NGF, SPMIP8, TBX3, PLAT, PEAR1, ST8SIA4, PRKN, PTPRN, NTN5, ADAM28, ALDH1L2, LYL1, GREM1, PADI3, RGS16, PADI4, VWC2L, NEDD9, TAS2R38, DDX4, CFAP74, TNNC1, SH3PXD2B, TACR1, AKR1B10, ZNF799, IL20, STOM, GLP1R, PCDH10, NCAM2, APOBEC2, SLC6A11, STOML3, RADX, ADGRG4, COL4A2, PPP1R15A, EML1, C11orf96, LGR6, PTGIS, LRRC32, S1PR5, NPY1R, APOE, CD177, FHIT, KLK10, NUPR1, SIRPB2, ARHGDIG, SV2C, PCYT1B, HDC, CYP1A1, KCNJ13, ZNF440, GNG2, HSPB8, HSPB7, ADAMTS17, NXPH3, LAPTM5, NLGN4X, KCNH4, IL21R, SNCG, CSF2, PWWP3B, UNC13A, CKMT1A, PTGS2, LBH, SEC14L5, MIA, ULBP1, TCN1, DKK3, DCUN1D2, PPBP, NEFM, TGFBI, LGALS7B, DIPK1B, ZIC2, CRYAB, ANXA8L1, XAF1, PLCL2, MUC7, STON1, GPX7, RIPPLY3, CNTN4, RFLNA, NT5C1A, ASTN1, SLCO4C1, CD163, GPA33, SLC43A1, SHISA2, LMAN1L, IGSF10, KRT34, DUOXA1, COL8A2, SERPINB2, KLHDC8B, SLC12A3, PNCK, PI15, PCDHAC1, SEC16B, MMP13, PSD, HOPX, GAREM2, SLC2A4, TERT, NAALADL1, RNF112, PDE1C, SOAT2, LEMD1, PLAAT1, GALNT9, TSC22D3, EGF, SLC26A7, NSUN7, TNFRSF19, ATOH1, KCNQ4, FZD8, OVOL1, AASS, HRG, FRMD3, RRAD, CPNE4, C10orf90, LGI3, EBF1, CNTFR, BRDT, P2RY6, KCNJ4, TMEM92, HOXD11, BHMT, COL9A2, GPR173, LCK, MAP2, BDKRB2, SLC27A6, DLC1, GJA5, CALML3, CHL1, LSAMP, NOTUM, KCNG1, STK31, SPINK6, NAALAD2, PLCXD3, HES2, SH3GL2, ZNF229, EDNRA, ABCD2, LIF, DZIP1, LHX8, GIMAP2, CCR2, NR2E1, ATP1A2, AKR1E2, CECR2, PRB3, FNDC4, ATP13A5, RASD2, LPAR1, ARID3C, PTPRN2, JAK3, TNNT2, DLEU7, CCL22, SYK, ZDHHC11B, TMEM178A, CNR2, CYP26A1, IGSF22, NLRP3, ADAM7, CAPN14, NLGN1, SYT11, SYNE3, KCNV1, GPR141, CCDC190, PI16, PDE2A, C16orf89, NLRP1, LIFR, CXCR2, CERS1, PGCKA1, ZNF630, PNMA2, UNC5CL, AKR1D1, KLK5, PPFIA4, CNTNAP3, PRICKLE2, FAT3, ZNF556, CES1, KLHL34, DUOX1, IGDCC4, HAPLN2, GAL3ST1, KCTD19, MUSK, RPRM, SLCO2B1, TTC16, FBXW10B, AFF3, ZEB2, CRIP1, ZNF154, CHRDL2, PCDHA5, GALNT12, TCF21, RGS11, UNC5C, MDGA1, SV2A, APCDD1L, MMP7, HSPG2, COXFA4L3, CTSS, HAAO, ADCY4, IL17RB, CDHR5, DUSP8, TMEM91, P2RY1, KCNS3, PCDHAC2, GALNT16, DCN, CYB5R2, SDK2, GNG11, TBATA, ZNF671, OASL, CALCB, FGF2, DNAJB13, PAMR1, NRCAM, PTGFR, PIK3R5, FLRT2, IQCN, ELN, LYNX1, RAD51AP2, SLC7A11, CSF3, MASP1, TEKT1, MROH7, KCND1, RAPSN, ZNF618, IL24, MLXIPL, EXTL1, SLC5A1, TCIM, DCHS2, ADAMTS5, BEX2, SORL1, ALOX15B, PCDHA2, IL33, ADRA1D, RSPO2, ARL10, EPX, MYO15B, ST6GALNAC3, ALPL, NECAB2, SORCS1, SYCE3, IPCEF1, GSE1, SMOC2, MNMIP1, SLC47A1, SLCO5A1, TCEAL8, CAPNS2, TNFRSF11B, H3C8, TREML2, ATP13A4, PTHLH, SAMD9L, DNAI1, DLGAP3, NPFFR1, GPR17, FUCA1, ATF3, TMEM74, NTRK2, ZNF709, NPAS3, ACSS1, C4BPA, NRG4, SERPINE1, MDK, EPHA7, GAS2, FXYD6, TBC1D26, HLA-DRA, AEBP1, SCEL, HLA-DRB1, SPI1, SLC16A14, SLC30A10, FGR, CASQ2, TXNRD3, BCL6B, PCDHA3, ANO5, EGR2, LRRN2, CD7, SOX30, CERKL, APOL4, AMY2B, APOBEC3D, PLD5, NFATC1, MPZ, COPZ2, LTBP1, TMEM47, PCDHA6, TLR10, NOVA1, IGSF9B, CLEC2B, FBN3, ADAMTS1, C3AR1, BAAT, TM6SF2, DEGS2, SLC44A5, LRGUK, NRSN2, TMEM169, CES3, CARMIL3, HOXD10, PTPRB, KLHL32, ADGRF4, BEX1, TMEM200A, LPO, PRLR, PLCB4, ANKRD30B, NPNT, LIMS2, FGG, FBLN2, TMEM63C, PROS1, KDR, ZIC5, CACNA2D4, STKLD1, SLC6A12, FUT7, CD74, ATP6V1C2, OTOGL, ANKRD62, FMN2, HTR7, FAM131B, SLC16A7, APOBEC3H, NAT16, TRIM17, FBLL1, DIO2, SPARC, NDST3, GADD45A, SALL4, CRISP3, CAMK4, NOS3, AGFG2, CTNNA3, HOXD9, ZNF813, ZNF483, ANTXRL, IGLON5, MAF, ACSM4, SLC25A30, MAOB, CAPN6, ADGRD2, LCP1, FCMR, CLDN18, GASK1A, TMEM108, CSF3R, SORBS2, INSYN2A, TFCP2L1, CALHM1, SRRM3, RAPGEF4, MSC, SPON2, GABRR2, CFAP184, MCM5, MMP14, MYEF2, TRPA1, SAXO4, KCNJ16, NDRG2, HAND2, CSRNP3, LYG2, ADD2, CHAC1, ELAPOR2, CXCR1, FOXQ1, TSPAN7, FOXS1, GUCA1B, GSTM3, COL4A1, ARL14, C4BPB, C1QTNF12, IL6, ADGRB3, HMOX1, FCN3, SLA, CPLX1, HRH4, AZU1, APBA2, KRT1, PHYHIP, EDN2, CD22, ERVV-2, PPP4R4, FBLN1, TIE1, PAQR6, WNT5A, SLC9D1, RTN1, P2RX1, DLL4, SLC2A3, ZEB1, LOXL4, GCM2, PELI2, CADM3, DUOX2, MYBPC3, DKK1, PDE6A, DUOXA2, PLXNA2, RORB, NEK5, MTTP, EFCAB6, GPR4, BSND, GALC, PTP4A3, MYCBPAP, CLIC2, MSX1, FAM131C, CPQ, DIP2C, TOGARAM2, MGAM, CYP2W1, PALM2AKAP2, H4C5, PLBD1, CHDH, SLC24A5, COXFA4L2, TMPRSS13, ADAM23, TRPV3, NEO1, VSIG8, PTPN22, CIART, SH2D3C, NOX1, TNFSF18, CRB1, FLT1, CLCNKB, ASPRV1, TMSB15B, GYS2, BMP2, KLHDC7A, PI3, CLU, LIMD2, ADGRG3, NFATC4, CLDN8, GAL3ST2, WNT9A, RNF148, KLRC1, CLDN1, LRRN4, MMP3, PRSS33, CHST10, CIITA, NPTX1, TFPI2, FGFBP1, CAMK2A, GPR55, CLXN, KIT, ZAP70, SYTL5, PLTP, ADAMTSL3, SLC26A9, COL15A1, TREM1, GOLGA8N, TYRP1, SLC19A3, MFAP5, TRAF5, GPER1, ADM, LRATD1, LIN28B, C8orf34, CPLX3, MAPK15, SMKR1, UCHL1, C1QTNF2, GSTA1, TMEM220, DSG4, SEMA6D, KLHDC8A, ARHGEF6, TUB, AZGP1, COL3A1, B3GALNT1, MYBPC1, CYP4A11, CAPN13, SEMA4G, PDZRN3, FOXL2NB, ERICH6, CLCA2, KRTAP2-3, RBP7, CD302, BEST2, FLNC, RUFY4, ANKRD1, ELAPOR1, NCKAP1L, ADM2, ANXA6, SLC4A5, VCAN, OTOF, FBXO39, IL7R, CGB7, RNF150, ZNF284, LDLRAD2, SLC52A1, GNAO1, CXCL8, VWCE, ARHGAP42, MILR1, ALB, ZNF354C, SLC16A10, STARD8, PLCZ1, SLC35F1, XKR3, FPGT-TNNI3K, DOCK10, COL27A1, RBPJL, SELENBP1, SLC6A2, LURAP1, TOX, TRMT9B, INHBB, TTC7B, GRIN2B, KCNT2, RAB39B, BCL11A, BACH2, FRMPD3, TAS2R20, ACKR3, ASXL3, ZNF737, C5orf46, RNF152, RFPL4B, GOLGA8O, SYT17, CASP10, PLIN4, ANOS1, MUC16, GGT7, FGF21, BPI, CDKN1A, A2ML1, CST7, FTCD, N4BP3, MYADML2, NKX1-2, DNAJA4, DOK7, ARHGAP22, ARMCX6, CYP4F22, ANK2, KLK7, SLC26A2, TTPA, BTN1A1, ST3GAL5, KIF5C, JUN, CGNL1, TTC23L, RGS7, GLUL, IL4I1, SLC17A9, CHST6, SOHLH1, OTOP1, ACVR1C, ST6GAL2, FAM181B, SHH, AKAP19, CYP4A22, RNF223, TNIK, TRIM71, SLC28A1, CRIP3, STRC, CCDC169, CLCNKA, SASH3, PNPLA1, VASN, TFPI, ABHD1, ZNF136, CLMN, DRD2, DACH1, ZNF20, IL12B, TMEM171, ITGAX, TLCD5, PRDM1, PTGER4, SHD, RUNX2, PGBD5, CDH16, CADPS2, LDHD, SEMA5B, INHBE, FAM110D, KCTD16, COLEC11, KIF21B, DDIT4L, MAP10, GPRIN3, CLSTN2, MB21D2, TRIB2, IRAK2, KCNH8, PTPN7, TSPO2, MFAP2, ANO3, PLA2G3, BDKRB1, EMX1, MEX3B, PCDHA4, EMX2, ODAD1, LRRC8C, KANK3, MUC6, LHX2, ANO1, CLEC4F, ATP8B2, SPINK13, DMGDH, FBLN5, CLEC3B, SFRP2, WNT16, PLA2G4E, GRIA4, GP1BA, C14orf39, SLC40A1, CNR1, PHETA2, ITGA4, EHF, RASSF2, TMEM74B, NUTM1, TPPP3, SLC17A3, CD163L1, IL1B, LGSN, SLC16A11, BBS5, NELL2, ZNF501, HYDIN, NCMAP, PPP1R1B, NRIP3, PPM1E, SYT1, DCLK1, MYH13, LRRC10B, CRISPLD1, MRAP2, N4BP2L1, KIF5A, GLIS1, FBXW10, FOLR1, EFNB3, BRINP2, CPE, HPD, LYPD1, SLC9C1, YBX2, FRZB, TMEM59L, AGT, LMCD1, SLC14A2, SOSTDC1, M1AP, GALNT15, VWA3A, ARL14EPL, NPR1, DENND2D, TAFA3, ZNF44, RASAL1, WDR87, SOX7, ANGPTL4, MYO7B, ADGRB2, SOX18, IGFN1, ARHGAP6, RBP4, CCNI2, RHO, EPHX2, MATN3, FUOM, RFX8, CYP24A1, MYL9, TRIM7, FREM2, MYBPC2, ONECUT2, GABRP, OLFML3, EGR3, BCL11B, CASP14, SLC7A9, NCALD, FAM111B, DKKL1, SEMA5A, ZNF879, C19orf38, ZBED2, SCARA3, ERVMER34-1, GPR27, TBX4, C6orf15, GNG7, COL14A1, ELOVL3, FAM222A, IP6K3, DGLUCY, GNLY, CATSPER2, VTCN1, MPV17L, COL19A1, FGFR2, SLC22A3, ITGB3, GRID2, CTHRC1, SHOC1, SPP1, SLC28A3, JAM3, KLHL3, MLPH, GBGT1, HEYL, OXER1, GHR, BEST3, SH3PXD2A, KCNN1, ADAM19
Column: 41588_2025_2197_MOESM18_ESM.xlsx-Extended_Data_Fig_3p-Unnamed_14

Paper: PMC12165855 (part 3 of 4)
